Gene lists read by software from the paper's tables and supplementary files (Rummagene). Names were converted to human gene symbols, whatever the organism studied; row order is not kept.

Genes (12): HDAC3 SUV39H1 EZH2 HDAC9 GAPDH EIF2B1 DAD1 HBB ZNF554 CBX5 EZH1 HDAC1
Column: 12964_2025_2315_MOESM5_ESM.xlsx-Primer_sequences-Majority_of_primers_were_purchased_from_realtimeprimers_com

Genes (40): MECOM SUV39H1 RBBP7 SETD1B SETD4 ASH1L KMT2B SETBP1 SMYD3 SUZ12 EED SETD1A AEBP2 SETMAR SETD7 PHF19 MTF2 EHMT2 SETD5 NSD3 WDR5 SETDB1 KMT2A EZH1 NSD1 SETDB2 RBBP4 PRDM16 PRDM2 KMT2C SMYD2 PRDM9 SMYD1 KMT2D SUV39H2 PRDM7 JARID2 SETD3 EHMT1 EZH2
Column: 12964_2025_2315_MOESM6_ESM.xlsx-HMT-H3K4me3

Genes (24): PHF8 KDM1B KDM5C KDM3A KDM1A KDM4C RIOX1 KDM6B KDM5B JMJD1C KDM6A KDM3B KDM4D RIOX2 UTY KDM5A KDM4E HR KDM4A KDM7A KDM5D PHF2 KDM4F KDM4B
Column: 12964_2025_2315_MOESM6_ESM.xlsx-HDMT-Unnamed_1

Genes (45): CREBBP KAT2A KAT6A JADE1 ARRB1 BRCA2 SRCAP BRPF3 HAT1 TAF10 GTF2B BAZ1A DMAP1 MEAF6 CDY2B TAF1 NAA50 NCOA3 ING4 BRD1 KAT5 TAF1L ATF2 CDY2A GTF3C4 MCM3AP CLOCK KAT8 TAF9 USP22 CDY1 ING3 TADA2A NAA60 JADE2 PHF10 KAT14 KAT7 KAT6B KAT2B CDY1B EP300 NCOA1 NAA40 BRPF1
Column: 12964_2025_2315_MOESM6_ESM.xlsx-HAT-Unnamed_1

Genes (11): HDAC4 HDAC6 HDAC9 HDAC2 HDAC11 HDAC5 HDAC7 HDAC1 HDAC10 HDAC3 HDAC8
Column: 12964_2025_2315_MOESM6_ESM.xlsx-HDAC-Gene_symbol

Paper: PMC12220758
